Source: Rummagene, which extracts columns of genes from supplementary tables. Genes are given as human symbols even where the study used another organism, and not in the table's order.

Genes (5): CBY1, KCNK5, SIRAL2, CFDP1, NUCKS1
Column: kidney360-6-616.nxml-Table_3-Nearest_Gene

Paper: PMC12045493
